Source: Rummagene, which extracts columns of genes from supplementary tables. Genes are given as human symbols even where the study used another organism, and not in the table's order.

Genes (11): HDAC10 HDAC6 HDAC5 HDAC11 HDAC3 HDAC7 HDAC2 HDAC4 HDAC1 HDAC9 HDAC8
Column: 41598_2023_Article_50956.nxml--Unnamed_0
Caption: patients using the LinkedOmics database (Fig. S2).The most correlated genes, positive or negative (Table **1**)  HDACs co-expressed genes in DLBCLHDAC1HDAC2HDAC3HDAC4HDAC5HDAC6HDAC7HDAC8HDAC9HDAC10HDAC11

Paper: PMC10762105
